Gene lists read by software from the paper's tables and supplementary files (Rummagene). Names were converted to human gene symbols, whatever the organism studied; row order is not kept.

Genes (8): CXCL8 CXCL5 CXCL1 CXCR1 CXCL2 CXCL6 CXCL3 CXCR2
Column: 41598_2020_Article_60785.nxml--Gene
Caption: RNA extraction from ARPE-**1**  Primer list for real-time PCRE-cadherinα-SMAFibronectinSnailSlugCXCR1CXCR2CXCL1CXCL2CXCL3CXCL5CXCL6CXCL8

Paper: PMC7055234
